Paper: PMC6075037
Gene lists read by software from the paper's tables and supplementary files (Rummagene). Names were converted to human gene symbols, whatever the organism studied; row order is not kept.

Column: supp_gad.314815.118_Supplemental_Table_4.xlsx-Sheet1-Supplemental_Table_4_Group_2_identity_signature
Caption: Supplemental Material
Genes (218): ABTB3 AGMO AJAP1 ALX4 AMH AMPH ANGPTL7 ANO4 APC2 ASB4 ASCL1 ASXL3 ATOH7 ATP4A AVP BAIAP3 BARHL1 BDKRB1 BPIFA1 CA8 CACNA1A CADM2 CALB2 CALCA CALCB CCDC154 CCDC178 CCK CEACAM5 CEL CELF5 CER1 CHD5 CHGA CITED1 CKMT2 CNGB1 COL22A1 CPA4 CRHBP DBH DDC DEFB1 DGKB DIO2 DLK1 DLL3 DLX5 DLX6 DMKN DMRTA2 DNAJC12 DNER DRC1 DRD5 DTX1 FAM163B FBLN7 FOXA2 FOXB1 FOXG1 FRMPD2 FYB2 GABRA5 GCK GFRA3 GHRH GLB1L3 GPR6 GRIA1 GRIK3 GRM4 GRM8 GRP HABP2 HAPLN1 HCN4 HGFAC HMSD HOXD10 HOXD11 HRH3 HTR3A IL17REL INSRR INSYN2A IP6K3 ISL1 KCNA1 KCNE1 KCNF1 KCNK10 KCNK17 KCNMB2 KCTD16 KIAA0408 KIF19 KLC3 KLK11 KLK12 KLK14 LHFPL4 LHX1 MAL MPC2 MS4A8 MYLK3 NALF1 NAT16 NCAN NDST4 NEB NELL1 NEUROG3 NEXMIF NGF NKX2-1 NOL4 NOS1 NPAS4 NPC1L1 NPPA NPTX1 NR0B2 NR2F1 OR51E2 OXT PAGE2 PAGE2B PAGE5 PAH PCSK1 PCSK2 PEG10 PEG3 PKD2L1 PKIB PNMA5 PNMA6A POMC PON1 PRLHR RAB3B RALYL RAX RGS17 RGS7 RIPPLY3 RNF186 RTBDN RTL1 RXFP3 RYR3 SALL3 SCG2 SCGN SCIN SCN2A SCN3A SEC11C SEC14L5 SERPINB5 SERTM1 SFRP5 SH2D5 SHISA2 SHISA8 SHISAL1 SLC18A1 SLC26A9 SLC30A8 SLC35D3 SLC38A11 SLC5A1 SLC6A17 SLC6A20 SLC7A3 SLC8A3 SLITRK3 SLITRK5 SMAD9 SMIM24 SMOC1 SOX1 SPMIP6 SPOCK3 SPRR1A SST STX19 SULT1E1 SULT2B1 SYN3 SYT1 SYT4 TAGLN3 TBXT TEX15 TFF3 TLL2 TMEM150C TMEM61 TPH1 TRH TRIM9 TRMT9B TRPC5 TRPM8 TSPEAR UNC5A VGF VSTM2B VWA5B2 WFIKKN1 WNT11 ZACN ZIC2 ZIC5 ZMAT4

Column: supp_gad.314815.118_Supplemental_Table_3.xlsx-Sup_table4_G1signature_160genes-Supplemental_Table_3_Group_1_identity_signature
Caption: Supplemental Material
Genes (163): ABCA8 ACSM3 ADAMTS5 ADGRF1 ADGRG6 ADH1B ADH1C ADTRP AIPL1 ALDH3B2 ALKAL1 ANKRD45 ANO7 ANXA1 ANXA3 AQP5 ASCL2 ATP12A ATP1A2 ATP1B2 AVIL AZGP1 BARX2 BMX C19orf33 CALML5 CCL25 CD5 CDH19 CHAD CHRDL1 CHST9 CNIH3 COL11A2 COL19A1 COL20A1 COL2A1 COXFA4L3 CPLX3 CPNE6 CX3CR1 DAB1 DCT DHRS9 DMRT2 EDN3 EFNA4 EN1 ESR1 ETV4 FABP7 FAM124A FAM135B FCER1A FCN3 FOXI1 FXYD1 GAGE12J GAS7 GCNT3 GNAT3 GNB3 GNGT1 GNGT2 GRIK4 GUCA1A HMGA2 HOXC10 HOXC4 HOXC5 HOXC6 HOXC8 HOXC9 IGF2BP2 IL1RAP IMPG2 IRAG2 IRX1 ITGB3 ITGB4 ITLN1 KCNQ4 KLHDC7A KYNU LGI4 LILRA2 LRRC55 MAB21L1 MASP1 MDFI MMP17 MOCOS MPPED2 MPV17L MPZ MYB MYBPC1 MYC NBAS NDST3 NEFL NEFM NPY1R NRL OTX2 PCOLCE2 PDE6G PGCKA1 PGM5 PHOX2B PIK3R5 PLA2G4A PLCB2 PNOC POU2AF2 POU2AF3 POU2F3 POU5F1B PPEF1 PRLR PRR15 PSD2 RBP3 RGS13 RSPO4 S100B S100P SCARA5 SCRG1 SFTPC SIRPB2 SLC1A7 SLC24A2 SLC38A5 SLC4A11 SLC6A4 SOSTDC1 SOX10 SOX9 SPIB SPIC SPRR2A SPTSSB SYCP2 TARP TAS1R3 TFAP2B TFF2 TMPRSS5 TNFSF8 TRIM58 TRPC4 TRPM5 TRPV4 TTYH1 VEGFD VIL1 VSNL1 VXN WFIKKN2 WIF1 WT1 ZFPM2

Column: supp_gad.314815.118_Supplemental_Table_5.xlsx-Sup_table5_P_element_associated-Supplemental_Table_5_P_element_genes
Caption: Supplemental Material
Genes (347): AASDHPPT ACO1 ADAM10 ADAMTS3 ADGRA2 ADGRA3 ADH5 AGL AHSA1 ALCAM ALDH4A1 AMBRA1 AMD1 AMMECR1 ANKRD18A ANTXR1 ARHGAP12 ARHGAP21 ARHGAP44 ARHGEF35 ARHGEF5 ARNT2 ART5 ASCL2 ASTN2 ATAD2B ATG16L2 ATL2 ATP2B4 ATP8B1 ATP8B2 ATXN7L3B AUTS2 AZGP1 B3GNT2 B3GNT5 BMP2K BMX BTBD3 BTG1 BUB3 C4orf33 CAMTA2 CASP2 CASP6 CCDC112 CCDC34 CCSER1 CDC5L CDH2 CDK5RAP2 CEBPB CELF2 CEP350 CERS6 CHAC2 CHAF1B CHCHD2 CKLF CLDN12 CMPK1 CNIH3 CNOT12 COBLL1 COP1 COPS8 COX7A2 COX7C CREB3L2 CSTF3 CTNNB1 CTNND2 CUL3 CWF19L2 CYRIA CYTH1 DCP2 DDX18 DHX15 DHX35 DIAPH3 DICER1 DIXDC1 DNAJC13 DNPH1 DPY19L1 EBLN2 ELAPOR2 EMILIN3 ENPP4 ERCC4 ERCC6 ETNK2 ETV6 EVA1C FAM171B FAM199X FAR2 FAT1 FAT3 FBLN5 FBXL4 FERRY3 FEZ1 FGF12 FH FOXJ2 FOXN3 FPGT FRG1 FRMD4A FYRD1 GAB2 GABARAPL1 GALNT14 GFI1B GLCE GLUL GMDS GMPR GNAI1 GOT1 GOT2 GPATCH2 GPD2 GSTO1 GTPBP10 HIF1A HJURP HS1BP3 HS3ST3B1 HSPH1 HUWE1 IGF1R IGSF21 IL13RA1 IPMK IRAG2 ISOC1 ITSN2 IVNS1ABP KAT2B KAT7 KAZN KBTBD11 KBTBD2 KCNB2 KCTD1 KIT KLF4 KLHL42 KMT2E KRCC1 KRT10 L3MBTL3 LACTB2 LANCL1 LCORL LDLRAD3 LEPR LIMCH1 LIMD1 LMCD1 LONRF1 LRP6 LRRC8B LSM5 LYPLA1 MAGEF1 MAN1A1 MAP3K7 MARS2 MATCAP2 MBD4 MBNL1 MED10 MFHAS1 MIB1 MIS18BP1 MLLT6 MMP16 MORC3 MORC4 MRPS14 MTSS1 MYB MYO1B MYO5B MYO6 NBPF9 NCK2 NFRKB NMU NOL11 NRG4 NTAQ1 NUF2 OGFRL1 OMA1 ORC5 OSBPL11 OTUD1 OXSM PARD3 PCSK5 PELI2 PFDN4 PGCKA1 PIK3R1 PIK3R5 PIP5K1B PITPNB PLA2G4A PLAAT1 PLCB4 PLEKHA3 PLPP3 PNPT1 POU2AF2 POU2F3 PPARA PPFIBP1 PPP1R21 PPP2R5E PRAME PRKAR2B PRKCA PRKCQ PRRG1 PSAT1 PTPRG PTPRJ PURA QTMAN RAB18 RABGGTB RAI14 RANBP17 RANBP6 RASSF6 RBBP7 RBM15 RBM18 RFXAP RGL1 RGS13 RHOG RICTOR RMND5A RND3 RNF168 RPIA RPS6KA2 RREB1 RTF2 RUNX2 RWDD3 RXRB SCAF11 SCML2 SEC14L1 SFMBT2 SIKE1 SLAIN1 SLC15A4 SLC22A23 SLC25A27 SLC30A6 SLC31A1 SLC35B4 SLC7A1 SLC7A2 SMAD9 SMC5 SMUG1 SMYD3 SOS1 SOX4 SOX9 SPATS2L SPCS3 SPDL1 SPOPL SPRY1 SPTBN1 SQLE SRFBP1 SRPK1 SS18 ST3GAL1 STK39 SUSD4 TANC2 TBC1D16 TBC1D32 TBCEL TBL1XR1 TCF4 TDRD3 TENM4 TLK1 TMED3 TMEM168 TMEM54 TMEM87A TMTC3 TNFRSF21 TNIK TOP1 TOX3 TP53BP2 TP53INP1 TPST2 TRIM36 TRNT1 TSHZ1 TSPAN6 TTC12 TTC5 TTLL4 TUBGCP5 TXN TXNRD1 TYW1 UBE2V2 UBXN2A UGDH USP28 UTP23 UXS1 VMA22 VPS13C VRK1 WDFY2 WIPF3 XPO7 XRN2 YTHDF3 ZC3H11A ZC3HC1 ZDHHC3 ZFHX3 ZNF236 ZNF337 ZNF496 ZNF800 ZNRF2
